Paper: PMC7233646
Gene lists read by software from the paper's tables and supplementary files (Rummagene). Names were converted to human gene symbols, whatever the organism studied; row order is not kept.

Column: ACTA-90-68.nxml--Gene
Caption: list of genes known to be associated with recurrent pregnancy loss is reported in **Table 3**  Genes associated with recurrent pregnancy lossRPRGL4RPRGL2RPRGL3HYDM1HYDM2
Genes (5): KHDC3L, NLRP7, ANXA5, F2, SYCP3
